Paper: PMC12244007
Gene lists read by software from the paper's tables and supplementary files (Rummagene). Names were converted to human gene symbols, whatever the organism studied; row order is not kept.

Column: main.nxml-Table_5-Blood
Genes (5): HDAC2, HDAC5, SIRT1, SIRT2, SIRT6
